Paper: PMC13728751
Source: Rummagene, which extracts columns of genes from supplementary tables. Genes are given as human symbols even where the study used another organism, and not in the table's order.

Column: cbm-23-10-1418-s001.pdf-1-ATR
Genes (43): NCF1 GSTP1 RPS6KA1 SOD1 MDM4 PSMC6 PSME1 ATG3 CHMP2B ATG5 PSME2 CHMP2A RPS19BP1 RPS27A CDC26 DNAJB1 ELOC PSMC3 PSMC4 MAP2K3 DNAJB6 GSK3B RELA MTMR14 PSMC5 PRDX3 FKBP4 ST13 TXN2 ELOB VHL PRDX1 RHEB ATG14 PRDX5 CHMP4A TPR RPS6KA3 PRDX6 EEF1A1 CAMK2G ATG12 PRDX2

Column: cbm-23-10-1418-s001.pdf-2-HSPA1A
Genes (43): CDK6 UVRAG HSPA1B KDM6B GABARAPL2 HMGA1 UBE2D3 PSMD14 PSMB1 PSMD2 MAPKAPK3 PSMB6 UBE2D1 MINK1 HSP90AB1 PSMB8 HSBP1 CDKN2C JUN CDKN2D TXN PSMD13 HSPH1 GABARAPL1 CITED2 PSMB9 PSMB3 UBE2D2 CYBA TNIK CDK4 HSF1 CXCL8 PSMD12 TERF2IP CAT PSMB2 CCS NFKB1 FOS HIF1A MAP1LC3B PTGES3

Column: cbm-23-10-1418-s001.pdf-3-PSMD3
Genes (30): CEBPB DYNLL2 CHMP7 RANBP2 PSMD7 DYNLL1 VCP DNAJC2 YWHAE ATOX1 BAG3 STAT3 PSMD9 HSPA4 RB1CC1 PSMD8 HSPA8 BAG5 CHMP3 TINF2 CABIN1 HSPA5 ANAPC5 PSMF1 GABARAP PSMD6 CCAR2 SEM1 BAG1 HSPA6

Column: cbm-23-10-1418-s001.pdf-5-MAP2K3
Genes (43): RPS6KA1 TFDP1 SCMH1 MAP2K6 TFDP2 UBE2D1 ANAPC15 RBBP4 TNIK MAP4K4 RPS6KA2 RBBP7 RING1 TXN ANAPC10 MAP2K7 TNRC6A CCNA1 MAPKAPK5 UBE2C ANAPC4 MINK1 MAPKAPK2 CDC23 RNF2 AGO1 STAT3 MAPKAPK3 TNRC6B RELA FZR1 CDC16 EED UBE2E1 CBX6 ANAPC2 EHMT2 KDM6B TP53 CBX4 MAP2K4 SUZ12 RPS6KA3

Column: cbm-23-10-1418-s001.pdf-6-ANAPC5
Genes (43): TERF1 TERF2IP EP400 RB1 CBX8 ANAPC11 ETS1 HMGA2 MRE11 ARNT POT1 KAT5 UBN1 AGO4 ATOX1 ETS2 CDC26 CCNE2 NUDT2 CCNE1 CABIN1 EHMT1 ERF HMGA1 AGO3 LMNB1 ANAPC16 TINF2 TERF2 ATM SP1 PHC3 AQP8 ANAPC1 ACD HIRA ID1 CBX2 NBN ANAPC7 RAD50 ASF1A TNRC6C

Column: cbm-23-10-1418-s001.pdf-7-ATP7A
Genes (43): HSPA1A HSPA5 CAMK2D HSPA4 HSPA8 HSP90AB1 EEF1A1 CAMK2A GSK3B HSPA2 HSPA1B P4HB EPAS1 GPX3 HSBP1 DNAJB1 CAMK2G ATR GPX2 CYBA CAT GSR HSP90AA1 BAG1 NUP88 HSPA1L EPO CA9 GSTP1 MTOR NCF4 NUP98 EP300 HSPA9 HIF1A CAMK2B FKBP4 CYBB NCF2 HSPA6 CREBBP HSF1 GPX7

Column: cbm-23-10-1418-s001.pdf-8-PRDX1
Genes (43): PSMB7 PSMB4 PSME1 PRKAA2 PSMC5 PRKAG1 PSMB2 PSMB3 PSMD3 PSMB9 PIK3C3 PRKAB2 PSMC2 PSMA3 PSMB10 PSMD5 PSMD8 PSMB1 PSMD1 PRKAA1 PSMD10 PSMA2 PSMD12 PSMD4 PSMC4 PSMD2 PSMD7 PSMD13 PSMA1 PSMB8 PSMA7 PSMD9 PSMC3 PSMA5 PSMC1 PSMD11 PSMB6 PSMA6 PSMB5 PSME2 PSMA4 PSMC6 PRKAB1

Column: cbm-23-10-1418-s001.pdf-9-RANBP2
Genes (43): VHL ELOC LAMTOR3 ULK1 SOD1 PSMF1 RPA3 SEM1 RPA2 VCP TPR UVRAG TXNRD1 VEGFA SOD2 ATG12 ELOB SOD3 RHEB HSPA13 RPA1 PRDX2 UBE2D3 LIMD1 PRDX6 BECN1 TSC1 BAG5 NUP214 YWHAE DNAJC7 RAE1 UBE2D2 BAG4 DYNLL1 TSC2 CUL2 ATG5 BAG3 AAAS BAG2 ST13 MTMR3

Column: cbm-23-10-1418-s001.pdf-10-NUP155
Genes (43): PSMD6 NUP153 PSME4 CHMP2B GABARAP ATG14 TXN2 DNAJC2 HDAC6 PRDX3 RB1CC1 DNAJB6 PTGES3 ATG4B HSPA4L WIPI2 NUP160 PSME3 WDR45 CCS RRAGA CITED2 PRDX5 SIRT1 NUP62 PSMD14 GABARAPL1 NUP93 NUP210 NUP58 GABARAPL2 POM121 ATG7 LAMTOR5 NUP205 ATG13 RRAGB RBX1 HIGD1A TXNRD2 HSPH1 NUP188 NUP50

Column: cbm-23-10-1418-s001.pdf-11-CHMP2A
Genes (43): MLST8 MTMR14 ATG3 ATG4C NDC1 NUP107 NUP37 RRAGC PRKAG3 HIF1AN SEH1L RPTOR NUP85 LAMTOR1 HSPA14 CHMP6 NUP54 NOX5 CHMP3 ERO1A HIKESHI PIK3R4 WIPI1 LAMTOR2 ATG101 RRAGD ATG9A EGLN1 WDR45B CCAR2 ATG16L1 HIF3A NOX4 AKT1S1 NUP133 AMBRA1 PRKAG2 CHMP4A MAP1LC3A CYCS MAP1LC3B ATG10 AJUBA

Column: cbm-23-10-1418-s001.pdf-12-ATG4D
Genes (20): WTIP CHMP4C MAP1LC3C LAMTOR4 HSPA12B POM121C GPX8 NUP35 NUP43 PSMA8 ATG9B HSPA12A CHMP4B EGLN2 CHMP7 DYNLL2 EGLN3 ATG4A NCF1 RPS19BP1
